Paper: PMC7317223 (part 2 of 2)
Source: Rummagene, which extracts columns of genes from supplementary tables. Genes are given as human symbols even where the study used another organism, and not in the table's order.

Column: mmc7.xls-Supplementary_Data_7-Unnamed_77
Genes (25): MTOR, COL6A6, AMBN, COL11A2, ASPN, COX7B2, ALOX15B, INPPL1, RHOA, SERPIND1, CTNNB1, FER, P4HB, ANAPC2, TUBA4B, GSN, DDIT4, ITGA5, VWA2, CYP2F1, FBXO31, NDUFAF1, GOT1, COL4A1, PSMB2

Column: mmc7.xls-Supplementary_Data_7-Unnamed_78
Genes (25): LCE5A, FBXL18, CYP2J2, FRZB, MGP, SKOR1, FMN1, ITGB3, CACNG1, HMMR, ADAM22, CLDN6, MYL12B, COL4A5, FGA, HDGF, ATP6V0A2, TUBB3, HSPA14, SH3PXD2A, SEM1, HSPA9, CDC26, MXRA5, BCL9L

Column: mmc7.xls-Supplementary_Data_7-Unnamed_79
Genes (24): AGRN, AURKB, ABI3BP, KRTAP15-1, ARPC2, AHSP, ICAM2, PPFIA4, HIPK2, BAMBI, CYP3A4, LOX, SEC11A, APOD, VEGFA, CUL5, TUBB8, PRKCA, SDC2, ANXA4, PSMA1, UQCRB, FGB, ACTB

Column: mmc7.xls-Supplementary_Data_7-Unnamed_80
Genes (24): PSMB3, PLET1, LTBP1, NR3C1, CFH, CD177, CUL4B, CDKN2D, SDC4, OPTC, WWTR1, CYP3A5, EIF4A3, DNAJB11, KLK5, ROCK2, CD47, FGG, ATP6V0D1, MB, CXCL1, SRC, PSMD13, COL1A1

Column: mmc7.xls-Supplementary_Data_7-Unnamed_81
Genes (22): POP4, AMELX, COL13A1, GATA4, WHRN, CDKN1C, COL5A3, ANAPC7, ANXA5, PTPN2, VTN, ILK, COX6A2, LTBP2, NID2, SPHK1, CUL4A, PFDN1, PTEN, WNT5A, HDAC2, PBX2

Column: mmc7.xls-Supplementary_Data_7-Unnamed_82
Genes (22): CLIC4, SCHIP1, VWF, MAPK14, PXN, CUL3, RAP1A, SDC1, ITGA6, ADGRE2, COL4A6, CYP4B1, THBS3, APAF1, PSME3, PFDN2, PSMD12, GBX2, ITGA11, COX6A1, ERO1A, AMELY

Column: mmc7.xls-Supplementary_Data_7-Unnamed_83
Genes (22): UQCRH, TOP2A, PIK3R3, PLOD2, ANXA6, ONECUT1, AMELX, MMRN1, PSMB8, COL6A6, CYP11A1, CDH26, CUL2, KRT23, MAP4K2, PFDN4, COL5A2, P3H3, ITGA1, CEBPG, MEF2D, SRPX2

Column: mmc7.xls-Supplementary_Data_7-Unnamed_84
Genes (22): HK1, PTEN, CUL1, RAP1B, LAMA1, PFDN5, HPGD, PCOLCE, CX3CL1, CYP11B1, COL6A6, SMTN, RPA1, THBS2, KLK13, BAG3, UQCRFS1, PSMB10, FOXF1, ITGA2, COL12A1, HEYL

Column: mmc7.xls-Supplementary_Data_7-Unnamed_85
Genes (22): ITGA2B, CYP11B2, KDELR3, EFEMP2, CDKN1A, CALB2, CXCL12, PPIA, GREM1, HSPA1A, PCNA, TNC, COL9A1, SDC1, GCNT2, UQCRC2, ITGA1, HMMR, ABCA12, UBA52, LIMCH1, FBXL20

Column: mmc7.xls-Supplementary_Data_7-Unnamed_86
Genes (22): LAMA4, GAA, PPIB, ITGB3, TNN, CNTN1, BTRC, PSMB11, CYP17A1, HSPG2, CCNA1, THBS1, HRG, GREM1, ITGA3, HSPA5, ITGB1, CLASP2, CEBPB, CAV2, UQCRC1, LCE2B

Column: mmc7.xls-Supplementary_Data_7-Unnamed_87
Genes (20): FLNA, SFRP2, E2F5, GDNF, APLP1, TPD52L1, PPIC, LOX, CAV1, CCNF, PECAM1, TNC, NDUFB3, COL5A3, ITGA4, INTU, TSPAN4, ALDH1L2, HSP90AB1, PSMB9

Column: mmc7.xls-Supplementary_Data_7-Unnamed_88
Genes (20): AMH, VCAN, ITGA7, RHOB, PPID, DAO, CAV3, DST, PSMF1, HSPB2, COL28A1, ID1, PSMB3, GLI1, KANK1, APLP2, CCNB1, NDUFB1, SHC1, SPARC

Column: mmc7.xls-Supplementary_Data_7-Unnamed_89
Genes (19): HTRA1, SFN, ITGAL, NDUFB2, CDK7, SPCS3, ING2, CLASP1, APOB, IGFBP7, RNF7, SRC, MAPDA, SGCA, COL7A1, COL5A3, CDH8, HEATR3, PDCD4

Column: mmc7.xls-Supplementary_Data_7-Unnamed_90
Genes (19): ITGB6, ADAMTSL5, BDKRB2, ITGAV, PSMD6, DBH, TLN1, H2AX, FGF2, NDUFA10, BCL9L, ATP1A3, KRTAP13-4, SYK, FN1, CCN1, SHQ1, CCNH, ITGA3

Column: mmc7.xls-Supplementary_Data_7-Unnamed_91
Genes (19): RSPO2, VAV3, NDUFAB1, DLL1, EPB41L2, CABLES1, SLC1A4, CRB2, COX7A1, ADAM17, ITGB5, AKR1C1, ITGB1, SRGAP2, DNAJA4, IMPG1, ITGA4, KIF14, SNTB1

Column: mmc7.xls-Supplementary_Data_7-Unnamed_92
Genes (19): ATP6V0E2, RPS14, AKR1C2, RBX1, CDC37L1, RGCC, ANOS1, LOXL3, KRT6C, MYL9, MACF1, RSPO4, TGFBI, JUN, ITGB2, COL4A2, COL6A2, ORC3, GADD45A

Column: mmc7.xls-Supplementary_Data_7-Unnamed_93
Genes (18): APOE, MEST, NPM1, PLXNB2, SPEG, THBS1, ITGB3, COL6A3, CDK4, GSK3B, MT-ND6, UGGT2, CORO1C, NRROS, GRHL1, MMAA, EFEMP1, AGRN

Column: mmc7.xls-Supplementary_Data_7-Unnamed_94
Genes (18): PSMB7, NDUFA9, CCN1, HAS2, COL5A2, FN1, ANXA1, ADRA1B, CTF1, THBS4, DNAJC3, LAMA2, ALOX15, ITGB4, ARG1, CNOT6, LRRC15, CLYBL

Column: mmc7.xls-Supplementary_Data_7-Unnamed_95
Genes (18): COL6A1, MT-ND5, SDC1, COL15A1, ABL1, ITGB5, HDAC1, LAMA3, ERO1B, SYK, DHFR, CKS1B, MYC, RHOA, HDAC2, APOH, THY1, TNFRSF11B

Column: mmc7.xls-Supplementary_Data_7-Unnamed_96
Genes (18): PPP2R1B, TIMP2, UGGT1, KCNH2, AFP, HDAC2, CD59, PSAT1, LAMA4, LAMA1, WASHC2C, SMAD1, ITGB6, SKOR1, SOX8, CADM2, NDUFA7, TNR

Column: mmc7.xls-Supplementary_Data_7-Unnamed_97
Genes (19): LAMA5, ABAT, ITGB7, ALOX15B, RB1, LIMS1, SMAD2, AGRN, KRT73, ITGA9, APP, HGF, EIF4G1, ICAM5, NDUFA8, ACTA2, NID1, NWD2, NPNT

Column: mmc7.xls-Supplementary_Data_7-Unnamed_98
Genes (19): AKT1, UQCR11, ABI3BP, DPEP1, NRG1, LOX, JUP, HOXA7, SMAD3, EFEMP2, YWHAZ, JCHAIN, CHAD, MYO1C, RP2, CX3CL1, TLN1, MFAP2, LAMB1

Column: mmc7.xls-Supplementary_Data_7-Unnamed_99
Genes (19): TSPAN8, SMAD4, PAK4, MYH10, SIRT2, SLC30A5, KDR, LAMB2, DPYD, SIL1, NDUFA6, ANXA6, LTBP1, HES1, PSMB6, MATN2, EGFL6, CXCL10, P3H1

Column: mmc7.xls-Supplementary_Data_7-Unnamed_100
Genes (19): ITGA4, NDUFV3, LAMB3, PCOLCE2, SNED1, TSPAN4, ANOS1, ARRB2, DPYS, CTSD, PPIAL4G, KRTAP8-1, PSMA5, MTREX, LTBP2, RHOA, DMP1, HIF1A, SGCD

Column: mmc7.xls-Supplementary_Data_7-Unnamed_101
Genes (18): TNXB, FOXA1, KIF5B, SMAD5, AGRN, GAS6, RPS27A, KRTAP11-1, MMP8, SCG5, SERPINE2, L1CAM, ATP6V1E2, DRD1, LAMC1, SORBS1, ITGA3, CDSN

Column: mmc7.xls-Supplementary_Data_7-Unnamed_102
Genes (18): DRD2, SMAD6, GBP1, TTR, CCNA2, DCP1A, GPC1, UTRN, LAMA5, FOXA2, PPIAL4D, KRTAP19-1, LAMC2, VIPR1, MAPK13, MT-ND4, ITGA2B, KNG1

Column: mmc7.xls-Supplementary_Data_7-Unnamed_103
Genes (18): MYL12B, ABI3BP, VCAM1, KRTAP13-2, IFIT1, SPP1, LTBP1, LAMC2, MT-ND4L, SKP2, GCNT2, HNRNPAB, ARHGAP6, PPIAL4A, DRD3, ITGA7, SMAD7, FGF2

Column: mmc7.xls-Supplementary_Data_7-Unnamed_104
Genes (17): TIMM10B, DRD4, IMP3, LTBP2, KRTAP13-3, PPIAL4C, HOXA5, FUCA1, LIPC, SMAD9, FKBP1B, MT-ND2, PRIM2, RAC2, LIMS1, ITGA5, VTN

Column: mmc7.xls-Supplementary_Data_7-Unnamed_105
Genes (16): SLIT3, TEAD4, ECE1, LUM, KRTAP23-1, CDKN2B, GREM1, FBN1, PRSS57, MEN1, COL5A1, COX6B2, HPN, VWF, TGFB3, SPCS1

Column: mmc7.xls-Supplementary_Data_7-Unnamed_106
Genes (17): LYPD3, AHCY, LAMA1, MATN1, DSC1, SPG7, TNN, LPA, KRTAP6-1, PPA1, LRP1, CASQ1, HES1, DNAJA4, ACTN4, CDKN2A, COL4A6

Column: mmc7.xls-Supplementary_Data_7-Unnamed_107
Genes (18): ANGPTL3, VEGFA, POLE3, EGFR, CD34, LPL, MATN2, KRTAP6-2, PMEPA1, HTR2B, CALR, ST13, MT-ND3, PDGFRB, FMOD, BCAM, KLF5, CITED1

Column: mmc7.xls-Supplementary_Data_7-Unnamed_108
Genes (17): SKIC3, ICAM4, PAOX, HAPLN4, COL8A2, PDLIM7, PLG, KRTAP6-3, MADCAM1, COX4I2, GPM6B, COL2A1, MATN3, UBC, CYP26C1, HSPA13, NODAL

Column: mmc7.xls-Supplementary_Data_7-Unnamed_109
Genes (17): DYRK1A, ANGPT1, TAPBP, LRPAP1, MFAP2, MSN, AK1, FURIN, P4HA1, COL3A1, MT-ND1, FBN2, JAM3, MCRIP1, TUBB2A, DHFR2, KRTAP19-2

Column: mmc7.xls-Supplementary_Data_7-Unnamed_110
Genes (17): FERMT3, MFAP4, KRTAP19-3, ATP5MG, FUS, PSMD4, MMP19, RBPJ, TAGLN, CHST11, MAPK11, LTBP2, LYPD5, IGFBP2, TCP1, COL4A1, AK1

Column: mmc7.xls-Supplementary_Data_7-Unnamed_111
Genes (17): PSMB4, LTBP4, IL1B, RIT1, LTF, PFN2, KRTAP19-4, ACTC1, PARVB, MFGE8, EXOSC10, ANGPT2, COL10A1, AK2, F11R, ATP6V0E1, HSP90B1

Column: mmc7.xls-Supplementary_Data_7-Unnamed_112
Genes (16): SDC4, TRAF1, COL4A2, AK4, IL6, RELL2, CASR, MDK, MEF2A, NDUFA11, PARD6A, KRTAP19-5, EEF2, SMAD3, MGP, PSMC2

Column: mmc7.xls-Supplementary_Data_7-Unnamed_113
Genes (18): KRTAP19-6, BRAF, MKLN1, EPHX2, RFLNB, MUC3A, CRB3, ZBTB7A, NDUFB10, MATN4, EXOC2, ANKRD2, GSK3B, SEMA7A, RBBP4, CCT3, MMP7, CD44

Column: mmc7.xls-Supplementary_Data_7-Unnamed_114
Genes (18): PSMD6, ITGA2, KRTAP19-7, MPO, MMP12, TTC1, AKT2, PAIP1, MUC4, ESD, PARVB, GADD45B, CEACAM8, NDUFS8, COL4A4, ISL1, FRMD5, TRIM33

Column: mmc7.xls-Supplementary_Data_7-Unnamed_115
Genes (18): ITGA10, MUC5AC, PDPK1, LAMA5, ACTN1, VAV1, LAMA2, COL21A1, CDC25A, PPIAL4F, RHOD, KRTAP20-1, SERPINC1, MMP14, CXCL8, ALDH1A1, BANF1, NDUFC1

Column: mmc7.xls-Supplementary_Data_7-Unnamed_116
Genes (17): NDUFC2, GLIPR1, CCN3, BAIAP2, LOXL2, SMAD1, PDPK1, HAS2, BMP4, ALDH2, DENND2B, KRTAP20-2, MUC4, NLK, ORC5, MUC6, ADAM23

Column: mmc7.xls-Supplementary_Data_7-Unnamed_117
Genes (18): KRTAP21-1, ADAM15, LRP6, ALDH1B1, ONECUT1, DEFB106B, PPIAL4E, PIN1, ANPEP, ARHGEF6, MYF5, ITGB3, BMP2, SMAD2, IFRD1, NID1, PSMC3, NDUFS1

Column: mmc7.xls-Supplementary_Data_7-Unnamed_118
Genes (17): NDUFV2, GDF5, HOXA7, KRTAP21-2, SMAD3, ACTG1, OGN, LRTOMT, NCAM1, PML, ADAM9, WEE1, P3H1, GRPEL1, MYOC, PCSK6, ITGB4

Column: mmc7.xls-Supplementary_Data_7-Unnamed_119
Genes (17): PAFAH1B1, RNF111, MMP24, ALDH3B1, ACTN2, VASP, KRTAP22-1, MCM7, SYNGR2, SMAD4, NDUFB6, CALR, VEGFC, CEACAM6, COL5A3, MVD, HOXD3

Column: mmc7.xls-Supplementary_Data_7-Unnamed_120
Genes (17): CAPNS1, AK9, MMP14, IMPG2, PDRG1, CCN6, NHERF4, COL5A3, KRT79, ASPN, HRG, PICK1, PPP2R3B, ITGB5, NDUFS4, ARRB2, NF1

Column: mmc7.xls-Supplementary_Data_7-Unnamed_121
Genes (17): APOA1, SMAD5, PODXL2, PCOLCE, SGCD, KDR, ADAM9, SHC4, CCN5, NDUFB7, ALDH3B2, COL6A3, LIPM, MKKS, NF2, CDT1, PPM1A

Column: mmc7.xls-Supplementary_Data_7-Unnamed_122
Genes (17): CCN4, TK1, CRAT, ID1, KRT27, APPL2, ALDH3A2, CHAF1B, LOXL1, PCDH1, NID1, PLOD1, SMAD6, ASPN, REG3A, ITGB6, NDUFV1

Column: mmc7.xls-Supplementary_Data_7-Unnamed_123
Genes (16): ACTN3, PRELP, SPOCK3, ACER2, SMAD7, CANX, MATN3, RBPJ, FERMT1, DMPK, NINJ1, NDUFB8, DOCK1, NCAN, E2F6, SLIT2

Column: mmc7.xls-Supplementary_Data_7-Unnamed_124
Genes (18): VMA22, KRT31, NT5C2, COLGALT1, MYH11, DDR2, ITGB1BP1, SMAD2, ITGB7, IMPG2, NEXMIF, PRKCZ, LCE1A, CDK1, NDUFS6, PRG2, MYL9, SMAD9

Column: mmc7.xls-Supplementary_Data_7-Unnamed_125
Genes (18): PARD3, AKR1B1, SYVN1, SLC6A8, MEF2C, SGCE, MINK1, SOST, CD9, NDUFB9, PXDN, MEPE, UBB, ITGAV, MYH9, VWA2, SMAD3, LCE1B

Column: mmc7.xls-Supplementary_Data_7-Unnamed_126
Genes (18): CALU, ITGB1, IGF1, COL5A1, COL5A3, MEN1, SERPINA5, SMAD4, HTRA1, LCE1C, RRM2, NDUFS5, S1PR2, BGN, SERPINH1, GNAI1, FMN1, FMO1

Column: mmc7.xls-Supplementary_Data_7-Unnamed_127
Genes (17): PRRX1, CKB, PMEPA1, LCE1D, TINAGL1, NDUFS2, FMO2, PIK3CB, SERPINE1, APOD, ITGBL1, AKT3, HSD17B12, SMAD7, CKS1B, AIP, LAMA5

Column: mmc7.xls-Supplementary_Data_7-Unnamed_128
Genes (18): LCE1E, PSMD1, VWA1, FMO4, TNFRSF12A, SERPINA10, MDM2, NLGN2, VAV2, CD81, FST, NDUFB4, CCT6A, DUSP22, CAPN7, CCN1, WDPCP, CITED1

Column: mmc7.xls-Supplementary_Data_7-Unnamed_129
Genes (18): PCOLCE, SPARC, FMOD, DNAJA3, SPP1, TWSG1, YWHAH, GPX3, NDUFS3, AHCYL2, PSMD2, MEF2C, ZFHX3, PLET1, PDPK1, LCE1F, CD151, MATN3

Column: mmc7.xls-Supplementary_Data_7-Unnamed_130
Genes (17): ADA2, GCAT, STATH, NODAL, TMEM67, SMURF1, CCNE2, PARVA, PVALB, ID2, NDUFB5, ILK, PECAM1, LCE2A, COL1A1, MEOX1, EMILIN2

Column: mmc7.xls-Supplementary_Data_7-Unnamed_131
Genes (17): PPIG, TMEM8B, LCE2C, ETHE1, ITGB4, ITGA6, GEM, PTP4A3, FURIN, CYC1, PF4, TYMS, PTK2, TECTB, COL1A2, CRAT, KITLG

Column: mmc7.xls-Supplementary_Data_7-Unnamed_132
Genes (16): ADAMTS5, TOMM20, LCE2D, PLAUR, CGN, PIK3CB, ITGA1, NOX4, ITGB1, BCAN, POLE, TLN2, TECTA, COX11, PF4V1, FOLR1

Column: mmc7.xls-Supplementary_Data_7-Unnamed_133
Genes (16): ITGA2, PDGFC, HSPB8, PIK3R1, LIN9, COX15, AMH, LOXL2, LCE3A, MSX1, MYLK, CHST11, VIT, PTPRK, TGFBI, FOLR2

Column: mmc7.xls-Supplementary_Data_7-Unnamed_134
Genes (15): NNT, TGFB1, F11R, PKD1, PSMD13, THBS1, PGF, LCE3B, ACHE, LRP4, PXN, ITGA2B, MSX2, VCL, EGFR

Column: mmc7.xls-Supplementary_Data_7-Unnamed_135
Genes (15): SFRP1, SHC3, SERPINE2, FPGS, PARD6A, MYC, CHRNG, SNX6, THBS2, LCE3C, LIN54, PLAU, ICAM2, COL4A2, ITGA3

Column: mmc7.xls-Supplementary_Data_7-Unnamed_136
Genes (15): RPS27A, SRC, PLA2G5, PKIA, ZBTB7A, NEDD4, VEGFA, LCE3E, WNT4, BHMT2, ADAMTS8, THBS3, ITGA4, PLOD3, CD274

Column: mmc7.xls-Supplementary_Data_7-Unnamed_137
Genes (15): SDCBP, VEGFC, PSMD12, CDH15, IL6, NODAL, EPDR1, CTSL, PDE2A, FYN, FGFRL1, NAV2, KRT26, ITGA5, TNXB

Column: mmc7.xls-Supplementary_Data_7-Unnamed_138
Genes (15): MPV17L, PDE3A, SHC1, KRTAP12-2, ITGA7, PRIM1, TUFT1, TRPM7, HDAC5, ADAM19, PRDM16, NOS3, TREM2, ITGB8, APLP1

Column: mmc7.xls-Supplementary_Data_7-Unnamed_139
Genes (15): VEGFB, ITGA7, ITGAL, COL14A1, BCAS3, TFDP1, NOTCH1, ATP6AP1, KRTAP12-1, PRDX5, FBLN2, MPZL2, PBLD, TRIM33, PRELP

Column: mmc7.xls-Supplementary_Data_7-Unnamed_140
Genes (14): CLU, PDPK1, PXN, MSX1, RPA4, MTHFD1L, VTN, CAPN9, KRTAP10-10, SMURF2, NRTN, PRG2, WNK4, ITGAV

Column: mmc7.xls-Supplementary_Data_7-Unnamed_141
Genes (15): PAK5, GAMT, NLK, VWF, ITGB1, PTX3, STAB2, ACSL1, PAX1, AQP3, SKI, FERMT1, NFASC, LAMC1, PSMB8

Column: mmc7.xls-Supplementary_Data_7-Unnamed_142
Genes (15): PIK3R3, PAX2, WWOX, PNKD, CTSV, SKIL, CCND1, COL1A1, PSMB10, SULF2, IRF6, ZP3, PRKCZ, ITGB2, FZD8

Column: mmc7.xls-Supplementary_Data_7-Unnamed_143
Genes (15): PXDN, CAPN11, E2F4, ADIPOR1, ITGB3, IVL, MMACHC, JUN, SDC3, SKOR2, PDGFA, MRAS, PRNP, RCC2, PENK

Column: mmc7.xls-Supplementary_Data_7-Unnamed_144
Genes (15): PDE4DIP, FERMT2, PIN1, BCL2, MMP7, SIRPA, JAG2, AZU1, MOXD1, BMPR1A, ITGB4, LIN52, CRELD1, AJAP1, LEF1

Column: mmc7.xls-Supplementary_Data_7-Unnamed_145
Genes (15): CCL28, GRB7, LXN, MMP20, PML, WNT16, TFPI2, AMD1, AGL, JUP, DKK1, PPP2R2A, PDGFB, ITGB5, BMPR1B

Column: mmc7.xls-Supplementary_Data_7-Unnamed_146
Genes (15): PGLYRP4, UBA52, BMPR2, ERBB3, ITGB6, FLNC, PDGFRB, DUSP22, MMRN2, KRT77, GATM, WNT4, PDGFRA, MMP13, SNAI2

Column: mmc7.xls-Supplementary_Data_7-Unnamed_147
Genes (15): DST, ARHGAP5, DHFR, RASL11B, GABARAPL2, CEMIP, PARD6G, RNF111, THSD4, ADAMTS9, KRTAP5-9, SIX4, ITGB7, THBS1, AK5

Column: mmc7.xls-Supplementary_Data_7-Unnamed_148
Genes (15): PSMB9, PTEN, CAV3, SOX11, COL9A1, JAK2, CBLIF, FRAS1, PTCH1, ITGA11, PITX2, TPM4, KRT1, ASPN, BCAR1

Column: mmc7.xls-Supplementary_Data_7-Unnamed_149
Genes (15): MFAP5, LYN, PTN, ADAM10, PPM1A, PKD2, BHLHE40, JUP, KRT2, NRXN2, AMPD1, PTK2, PAK1, DCN, SRC

Column: mmc7.xls-Supplementary_Data_7-Unnamed_150
Genes (15): STK11, MAP3K20, TPK1, GJA1, CAMSAP3, VWC2, COL18A1, PPP1R3C, WNT4, VEGFD, KRT3, PTPRC, LIN37, APPL2, EMILIN1

Column: mmc7.xls-Supplementary_Data_7-Unnamed_151
Genes (15): KRT4, CRK, PTPRF, SEMA5B, EPB41L5, ADAM17, SLC30A3, NOX1, SOX6, PMP22, LOXL4, PSMB3, KDR, LARGE1, COL21A1

Column: mmc7.xls-Supplementary_Data_7-Unnamed_152
Genes (14): LPIN1, AMPD2, IGFBP4, PTPRS, BNC2, CRKL, ADAMTS14, FERMT1, PTPRJ, KRT5, RHOF, COLQ, MAP3K7, RHOA

Column: mmc7.xls-Supplementary_Data_7-Unnamed_153
Genes (14): ZEB1, KRT6A, L1CAM, SEMA4C, COPA, CDH13, CCND2, PTPRK, CHIA, BMP1, EVA1C, ITGAV, HMCN1, PRKCZ

Column: mmc7.xls-Supplementary_Data_7-Unnamed_154
Genes (14): MAPK7, NQO1, AMPD3, CDC42, PXN, TGFB1, LRP1, FGF2, SDHAF2, MMP2, LAMA5, REG1A, EMILIN2, KRT6B

Column: mmc7.xls-Supplementary_Data_7-Unnamed_155
Genes (14): ACTN2, GNMT, FBN2, ITGA2, LAMB1, RAC1, SRPX, ICAM5, KRT7, TGFB1I1, PARD3, REG1B, PPP2CA, PRNP

Column: mmc7.xls-Supplementary_Data_7-Unnamed_156
Genes (14): TRIM62, SULT1C4, CCND3, COL2A1, PSEN2, VWF, TGFB2, LAMC1, FLNA, HAPLN2, HTRA1, RASA1, KRT8, LTBP4

Column: mmc7.xls-Supplementary_Data_7-Unnamed_157
Genes (14): TMEM100, ACTN3, KRT9, PLEKHA2, RPL22, MMADHC, ARHGAP6, MYH9, LUM, PMEPA1, DAPK2, FBN3, TGFB3, MFAP5

Column: mmc7.xls-Supplementary_Data_7-Unnamed_158
Genes (14): SOS2, LSP1, SULT1B1, ITGB7, BCL2, COL25A1, CD209, PTHLH, KRT10, RPL29, PEF1, LGALS1, DUSP22, LEFTY2

Column: mmc7.xls-Supplementary_Data_7-Unnamed_159
Genes (14): PAK3, SAA1, BCL6, FBLN5, TWSG1, GPR37, SLC6A8, KRT12, TGFBR1, CILP, NUP133, LIMS1, TGFBR3, VCAM1

Column: mmc7.xls-Supplementary_Data_7-Unnamed_160
Genes (13): TGFBR2, SMURF1, ROCK1, DHX16, PRKCB, REEP1, GPX1, KRT13, COL27A1, BGN, MESP1, MFAP1, SFRP4

Column: mmc7.xls-Supplementary_Data_7-Unnamed_161
Genes (14): MAPK1, ARL2, LGALS1, TGFBR3, RAF1, GPX3, PTK2, CCL7, EMILIN3, S100A10, EIF4A2, FURIN, KRT14, ACTG2

Column: mmc7.xls-Supplementary_Data_7-Unnamed_162
Genes (14): KRT15, RGS4, CGN, SH2B1, COL23A1, LRP1, MAPK3, CCL8, NEGR1, GRIN2A, CCL21, PRKCA, THBS1, ITGAX

Column: mmc7.xls-Supplementary_Data_7-Unnamed_163
Genes (14): BCAM, SEMA3G, CD4, CYP2S1, NF1, KLF10, ADAMTS18, EPB41L5, SHC1, KRTAP10-4, CCL25, CCL15, MYBPC3, CDH6

Column: mmc7.xls-Supplementary_Data_7-Unnamed_164
Genes (13): KRTAP10-6, PAK2, NKX2-1, PTPRK, COL6A1, OLA1, SAT1, ITGA7, ADIPOQ, POGLUT1, ADAM23, CX3CL1, CCL23

Column: mmc7.xls-Supplementary_Data_7-Unnamed_165
Genes (13): SPTAN1, PXN, PLCG1, CLDN5, MYL9, NT5E, COL6A2, CXCL6, SDC4, GUK1, TACSTD2, TBX20, KRTAP10-7

Column: mmc7.xls-Supplementary_Data_7-Unnamed_166
Genes (12): SORBS3, KRTAP10-9, HBA1, RTN4, CXCL11, RHOA, UBA52, DPYSL3, OVOL2, KCNH2, APP, TNN

Column: mmc7.xls-Supplementary_Data_7-Unnamed_167
Genes (12): SNX6, PC, PARVG, PTEN, CAPN10, CERCAM, HBA2, BCAN, KRTAP10-1, PPIB, UBB, PRKCG

Column: mmc7.xls-Supplementary_Data_7-Unnamed_168
Genes (11): FBN3, SFRP1, HBM, KRTAP10-11, ROCK1, SELL, NRTN, TGM2, UBC, MYL11, SCD

Column: mmc7.xls-Supplementary_Data_7-Unnamed_169
Genes (13): IKBKG, GNAO1, SGCG, KRTAP10-2, WNT1, ERBB2, PTK7, HBB, SMAD3, HSPG2, RPS27A, SLC9A1, SELP

Column: mmc7.xls-Supplementary_Data_7-Unnamed_170
Genes (13): LDLRAD4, DSC3, KRTAP10-5, STC2, ITGB3, SEMA6A, XCL1, SMOC2, HBD, SMAD6, RAC2, SIGLEC1, ITGA10

Column: mmc7.xls-Supplementary_Data_7-Unnamed_171
Genes (12): PDLIM4, RAC3, ACTB, CTSK, ZYX, SDCBP, MEN1, HBE1, SRC, EPB41L5, CFD, KRTAP10-8

Column: mmc7.xls-Supplementary_Data_7-Unnamed_172
Genes (13): ADAM15, TUBG1, NOD2, MELTF, PRDM16, SRF, HBG1, KRTAP10-3, KDR, CTHRC1, VEPH1, SEMA4G, RB1

Column: mmc7.xls-Supplementary_Data_7-Unnamed_173
Genes (13): ITGA9, PPP2R2C, ECM2, SFRP1, ACTA1, HBG2, MYLK2, BAG1, BST1, ATXN3, PBLD, KRTAP12-3, ZNF703

Column: mmc7.xls-Supplementary_Data_7-Unnamed_174
Genes (13): COL8A1, CRLF1, OVOL2, GREM2, HBQ1, ABLIM1, TECTA, SFRP1, KRTAP12-4, PPP1CA, HRAS, MKLN1, GDF5

Column: mmc7.xls-Supplementary_Data_7-Unnamed_175
Genes (13): ACTA2, MMP9, KRTAP10-12, ADAMTS16, MAPK3, SCX, HBZ, PTGIS, SHH, AREG, USP9X, MMP12, TEK

Column: mmc7.xls-Supplementary_Data_7-Unnamed_176
Genes (13): KLHL12, IL15, USP9Y, RTN4R, AOX1, MAPRE3, ARHGAP35, HAPLN1, SMURF2, THBS1, TNFRSF11B, KRT16, MMP14

Column: mmc7.xls-Supplementary_Data_7-Unnamed_177
Genes (13): BCL2, KRT17, MUC4, THBS3, BMP4, SNX25, RAC1, HP, PKD1, FNDC4, SCUBE3, OCEL1, MCM7

Column: mmc7.xls-Supplementary_Data_7-Unnamed_178
Genes (13): SKI, HPRT1, KRTAP5-1, LTBP4, MYF5, SH3BGR, GAS1, CDK8, BMP7, RET, SOS1, CASK, THY1

Column: mmc7.xls-Supplementary_Data_7-Unnamed_179
Genes (13): SOD3, MMAB, NOTCH1, SKIL, ADAM12, FYB1, PRSS2, ITGA8, KRTAP5-3, EXOC4, MAPK1, MYOC, TIAM1

Column: mmc7.xls-Supplementary_Data_7-Unnamed_180
Genes (13): ROBO1, CADM1, SERPINH1, TRIP6, CAV1, HSPA1A, CEACAM6, KRTAP5-4, MAPK8, TSC2, AMIGO1, TGFBR2, SKOR2

Column: mmc7.xls-Supplementary_Data_7-Unnamed_181
Genes (13): KRTAP5-10, CAPN5, OXTR, CAV2, TGFBR3, EGFR, TGFB1, CD276, BMPR1A, ROBO2, HSPA1B, TSC1, NEDD9

Column: mmc7.xls-Supplementary_Data_7-Unnamed_182
Genes (13): UTRN, FDPS, BMPR1B, NF1, GAMT, GSK3B, SCG2, HSPA8, KRT18, S100A4, THBS1, CAV3, NCAM1

Column: mmc7.xls-Supplementary_Data_7-Unnamed_183
Genes (13): P4HA3, HTR1A, NF2, BMPR2, SERPINB3, CXCL6, NLGN3, CBL, CAMK2B, THBS2, KRT19, VCAM1, TNR

Column: mmc7.xls-Supplementary_Data_7-Unnamed_184
Genes (13): KRT31, MMP3, SKAP2, ADAM9, MMP1, RASL11B, NID1, EGF, THBS3, SDCBP, EPHB3, VCL, APOA4

Column: mmc7.xls-Supplementary_Data_7-Unnamed_185
Genes (13): TNFAIP3, SEMA3F, FOXH1, RRAS, ITGB1, IDE, SOX5, NINJ1, GADD45B, VEGFA, LAMA3, THBS4, KRT32

Column: mmc7.xls-Supplementary_Data_7-Unnamed_186
Genes (13): ACVR1, IDUA, CAPG, APP, TNXB, NOTCH1, CAP1, C1QBP, KRT33A, PBLD, VTN, ADAM8, SOX9

Column: mmc7.xls-Supplementary_Data_7-Unnamed_187
Genes (13): SOX11, ACVR1B, NPY2R, ITGAM, CAP2, TLR2, LAMA2, EXOC4, SEMA4A, ADAM17, APLNR, ZYX, KRT33B

Column: mmc7.xls-Supplementary_Data_7-Unnamed_188
Genes (13): CLEC3B, MXRA5, ITGB4, SFRP1, DST, ITGB2, DDR1, MTMR4, DDR2, SRC, KRT34, ACTA1, ITGA6

Column: mmc7.xls-Supplementary_Data_7-Unnamed_189
Genes (13): ACAT1, TIAL1, SOD3, MINK1, TNFAIP6, SFRP2, ACVR2A, ZFP36L1, DSPP, PEAK1, HES5, ITGA2, FOXC2

Column: mmc7.xls-Supplementary_Data_7-Unnamed_190
Genes (13): COL5A3, LIPT2, DMP1, MADCAM1, ACVR2B, SCX, SRC, LDLRAP1, KRT35, FOXO4, NTM, TNXB, STAR

Column: mmc7.xls-Supplementary_Data_7-Unnamed_191
Genes (13): HRNR, ZFP36L2, SERPINE1, ENO2, USP17L24, ADAMTS12, NREP, EFS, TSPY2, PLOD2, LPO, ITGA1, VAV2

Column: mmc7.xls-Supplementary_Data_7-Unnamed_192
Genes (13): KRT81, VEGFA, CUZD1, FAS, DUOXA2, JAM3, AKT3, PFKM, PIK3CA, STK11, SHH, CAST, MYOCD

Column: mmc7.xls-Supplementary_Data_7-Unnamed_193
Genes (13): KRT82, PRKCA, COL6A2, ZFYVE9, ADAM17, VEGFB, SYMPK, WDPCP, PIK3CB, PIP5K1A, MAOA, FBXL17, BDNF

Column: mmc7.xls-Supplementary_Data_7-Unnamed_194
Genes (13): AJUBA, KRTAP26-1, MAOB, TGFBRAP1, JAM2, DTNA, MAP3K7, VTN, PIK3CD, HSD17B12, SIX1, STX4, ADAM12

Column: mmc7.xls-Supplementary_Data_7-Unnamed_195
Genes (13): SHC2, ZEB1, PECAM1, KIFC3, ZNF146, KRT83, PVR, ACHE, BMP2, ACVRL1, TNFRSF12A, PPFIA2, ADAMTS1

Column: mmc7.xls-Supplementary_Data_7-Unnamed_196
Genes (13): ZNF207, PDPK1, TGFB1, HTRA3, MMP3, CXCL12, PPFIA1, SPARC, BMP4, MADCAM1, COL6A6, ADAMTS5, KRT84

Column: mmc7.xls-Supplementary_Data_7-Unnamed_197
Genes (13): MMP16, NDNF, BMP5, SPDEF, TGFB1I1, KRT85, PDGFRB, PECAM1, ITGA10, ITGA9, ONECUT2, MYLK3, MPO

Column: mmc7.xls-Supplementary_Data_7-Unnamed_198
Genes (13): FYN, KRT86, GDF15, BMP7, SLN, CD86, MPIG6B, ABCC1, SLIT2, TMEM8B, ITGA8, ADAMTS3, TGFB2

Column: mmc7.xls-Supplementary_Data_7-Unnamed_199
Genes (13): GRXCR1, BMPR1A, VIT, TRO, PIK3CG, ASMT, CASK, NOTCH2, TGFB3, WWTR1, COLQ, ADAMTSL2, ITGAD

Column: mmc7.xls-Supplementary_Data_7-Unnamed_200
Genes (13): KRT39, LEFTY2, COLGALT1, CTRB2, BMPR2, PIK3R1, PIK3CB, MMP14, CLDN5, SKAP1, USP15, CRISPLD2, CD36

Column: mmc7.xls-Supplementary_Data_7-Unnamed_201
Genes (11): ACAN, REG4, PIK3R2, TGFBR1, MPZL1, SNAI2, PIK3R1, ADCY9, GPX7, ACTN1, MTHFD2L

Column: mmc7.xls-Supplementary_Data_7-Unnamed_202
Genes (11): WIPF1, LTBP4, ADAM15, TGFBR2, PKD1, MT3, APOD, PHACTR4, SPINK6, WASL, F11R

Column: mmc7.xls-Supplementary_Data_7-Unnamed_203
Genes (8): SMO, MAFG, COL25A1, ADAMTS4, TGFBR3, PLAU, ADAM9, MT-CO2

Column: mmc7.xls-Supplementary_Data_7-Unnamed_204
Genes (8): PLG, ACTN2, ASAH1, SCUBE1, THBS1, SNAI1, RNASE7, MTHFD1

Column: mmc7.xls-Supplementary_Data_7-Unnamed_205
Genes (8): KLK14, WNT4, IQGAP1, SOX9, KLF10, RSPO3, MTHFR, ITGB2

Column: mmc7.xls-Supplementary_Data_7-Unnamed_206
Genes (8): SOX10, NRP1, COL26A1, CHRD, PPARD, NKX2-1, KLK12, MTR

Column: mmc7.xls-Supplementary_Data_7-Unnamed_207
Genes (8): ITGA5, HYAL2, CLDN5, LDB1, KRTAP5-5, MTRR, EPDR1, SOX11

Column: mmc7.xls-Supplementary_Data_7-Unnamed_208
Genes (8): MATN1, CLEC3B, ARHGEF7, TRPM7, ZFP36L1, KRTAP5-2, NRP2, MMUT

Column: mmc7.xls-Supplementary_Data_7-Unnamed_209
Genes (8): BCAS3, SDC3, UBA52, NRP1, MYH3, KRTAP5-6, ACTN3, STAT1

Column: mmc7.xls-Supplementary_Data_7-Unnamed_210
Genes (7): TBX1, VCAM1, KRTAP5-7, MYH4, CCN6, SGCE, UBB

Column: mmc7.xls-Supplementary_Data_7-Unnamed_211
Genes (8): AP1AR, DDR2, KRTAP5-11, CCN5, TBX2, MYH6, UBC, PHLDB2

Column: mmc7.xls-Supplementary_Data_7-Unnamed_212
Genes (8): CARMIL1, CCN4, WNT1, CD3E, MYH7, TBX5, MSX2, NCSTN

Column: mmc7.xls-Supplementary_Data_7-Unnamed_213
Genes (7): FERMT1, NAV2, LCE6A, MYH8, CAPN2, ITGB1BP1, WNT2

Column: mmc7.xls-Supplementary_Data_7-Unnamed_214
Genes (8): WNT5A, MYCL, TAOK2, PGLYRP1, TCF7L2, CAPN13, NDUFS1, RADIL

Column: mmc7.xls-Supplementary_Data_7-Unnamed_215
Genes (8): ITGBL1, TCF15, SEMA5A, PARVA, ATP1A2, WNT7A, CTSS, MYO7A

Column: mmc7.xls-Supplementary_Data_7-Unnamed_216
Genes (8): YES1, BMP10, TCF21, ATOH1, AXL, ATP1B1, PDCD5, ACVRL1

Column: mmc7.xls-Supplementary_Data_7-Unnamed_217
Genes (8): LDLRAD4, COL6A3, ADGRG1, NME2, TCOF1, NOS1, PRKCE, MAP4K4

Column: mmc7.xls-Supplementary_Data_7-Unnamed_218
Genes (8): FBLN2, PRKCZ, SLIT2, CD34, NOTCH1, ACTC1, ZYX, NPR1

Column: mmc7.xls-Supplementary_Data_7-Unnamed_219
Genes (8): ROCK2, ADAMTS9, VEPH1, LIPG, TGFB1, NUMA1, RCC2, NT5E

Column: mmc7.xls-Supplementary_Data_7-Unnamed_220
Genes (8): AJAP1, PCOLCE2, NR4A2, ADAMTS3, CD36, OVOL1, TGFB1I1, ZNF703

Column: mmc7.xls-Supplementary_Data_7-Unnamed_221
Genes (8): ADAMTS1, PRKX, FURIN, ATP5F1A, ONECUT2, PDGFD, ITGA2, TGFB2

Column: mmc7.xls-Supplementary_Data_7-Unnamed_222
Genes (7): TGFB3, CD44, CCL28, PCSK6, CASP3, WNT10A, OVGP1

Column: mmc7.xls-Supplementary_Data_7-Unnamed_223
Genes (8): KLKB1, TGFBR1, PPM1F, GDF5, OXCT1, PAFAH1B1, SPOCK2, AKIP1

Column: mmc7.xls-Supplementary_Data_7-Unnamed_224
Genes (8): DUSP22, FGFBP1, USP9X, PEBP1, COL1A2, CD63, IL20, TGFBR2

Column: mmc7.xls-Supplementary_Data_7-Unnamed_225
Genes (7): PAFAH1B1, TGFBR3, SEMA3E, CTSB, REG3A, USP9Y, ADAMTS9

Column: mmc7.xls-Supplementary_Data_7-Unnamed_226
Genes (7): DUOX2, SNX25, SLK, PAX6, TIAM1, CASS4, HTRA1

Column: mmc7.xls-Supplementary_Data_7-Unnamed_227
Genes (6): PRDX1, WDPCP, JAM3, NKX2-1, PTEN, LTBP4

Column: mmc7.xls-Supplementary_Data_7-Unnamed_228
Genes (6): PRKN, ACTG2, CILP, FBN1, TTYH1, KRT76

Column: mmc7.xls-Supplementary_Data_7-Unnamed_229
Genes (5): MFAP4, AK3, ITGA8, WNT16, TSPY1

Column: mmc7.xls-Supplementary_Data_7-Unnamed_230
Genes (6): PTK2, MMP10, TSPY3, APIP, PPHLN1, CAV1

Column: mmc7.xls-Supplementary_Data_7-Unnamed_231
Genes (6): PI3, PREX1, PPIB, NT5C3A, STK16, TSPY4

Column: mmc7.xls-Supplementary_Data_7-Unnamed_232
Genes (6): CD320, TSPY8, PTN, CAV2, SERPINB13, KLK2

Column: mmc7.xls-Supplementary_Data_7-Unnamed_233
Genes (6): TWIST1, LTBP3, PITX2, PDE1B, CAMSAP3, CAV3

Column: mmc7.xls-Supplementary_Data_7-Unnamed_234
Genes (6): PKP1, TNXB, WNT2, EPB41L5, RUNX3, ENPP1

Column: mmc7.xls-Supplementary_Data_7-Unnamed_235
Genes (6): PTPRJ, BMP1, WNT5A, PKP2, CBL, ENPP3

Column: mmc7.xls-Supplementary_Data_7-Unnamed_236
Genes (6): PTPRK, WNT8A, COL3A1, HYAL2, ADA2, ERRFI1

Column: mmc7.xls-Supplementary_Data_7-Unnamed_237
Genes (5): ATP6V1A, PTPRO, ADAM9, WNT11, KRT20

Column: mmc7.xls-Supplementary_Data_7-Unnamed_238
Genes (6): POU3F1, ATP6V1B1, PXN, CFLAR, WT1, CTRB1

Column: mmc7.xls-Supplementary_Data_7-Unnamed_239
Genes (6): ATP6V1B2, CTRB2, POU4F3, LDLRAD4, FOXH1, RAB1A

Column: mmc7.xls-Supplementary_Data_7-Unnamed_240
Genes (6): ATP7A, MED1, ACVR1, COL4A3, SEMA3B, RAC1

Column: mmc7.xls-Supplementary_Data_7-Unnamed_241
Genes (6): RAC2, KLK7, DUOX1, ESRP1, CLDN1, CRELD1

Column: mmc7.xls-Supplementary_Data_7-Unnamed_242
Genes (6): PPL, COL22A1, SEMA6D, RAC3, ACP5, ACVR1B

Column: mmc7.xls-Supplementary_Data_7-Unnamed_243
Genes (6): ZNF703, SDC2, MTMR4, RASA1, MCOLN3, POR

Column: mmc7.xls-Supplementary_Data_7-Unnamed_244
Genes (6): MACROH2A2, PLEKHA2, PDCD5, ITGAM, FUZ, SMOX

Column: mmc7.xls-Supplementary_Data_7-Unnamed_245
Genes (6): ACVR2A, BCL2, ELL3, PRKCH, UGT1A7, CRTAP

Column: mmc7.xls-Supplementary_Data_7-Unnamed_246
Genes (6): UGT1A1, WNT10A, COL24A1, ACVR2B, MAP2K1, BCL6

Column: mmc7.xls-Supplementary_Data_7-Unnamed_247
Genes (6): HMGA2, ROCK1, PRSS8, CKMT1A, FGG, NREP

Column: mmc7.xls-Supplementary_Data_7-Unnamed_248
Genes (6): RREB1, CYP2W1, PSAP, FGA, ALX1, MYOCD

Column: mmc7.xls-Supplementary_Data_7-Unnamed_249
Genes (6): FGB, SACK1D, RSU1, ACP3, CYP26B1, ZFYVE9

Column: mmc7.xls-Supplementary_Data_7-Unnamed_250
Genes (6): S100A10, AXIN2, COL8A2, SLC52A1, PTCH1, TGFBRAP1

Column: mmc7.xls-Supplementary_Data_7-Unnamed_251
Genes (6): PNPO, EOMES, CCL21, LAMB2, ACVRL1, PRR9

Column: mmc7.xls-Supplementary_Data_7-Unnamed_252
Genes (6): ARB2A, CCL25, KRTAP5-8, TPSAB1, NUDT15, HTRA3

Column: mmc7.xls-Supplementary_Data_7-Unnamed_253
Genes (6): RFK, OVOL2, CX3CL1, KBTBD8, ROCK2, BSG

Column: mmc7.xls-Supplementary_Data_7-Unnamed_254
Genes (6): SDC4, SAV1, LMBRD1, ONECUT2, TEAD2, EFEMP2

Column: mmc7.xls-Supplementary_Data_7-Unnamed_255
Genes (6): GDF15, LOXL3, KDM3A, ROCK1, TNN, COL6A5

Column: mmc5.xls-Supplementary_Data_5-Supplementary_Data_5_Genomic_alterations_in_each_CU-ESCC_subtype_n_50
Genes (13): NPIPA5, PIK3CA, DDX60L, MDM2, MIB2, DDX60, ADGRV1, TP53, NOTCH1, MGAM, NFE2L2, KMT2D, TP63
